Paper: PMC8901787
Gene lists read by software from the paper's tables and supplementary files (Rummagene). Names were converted to human gene symbols, whatever the organism studied; row order is not kept.

Column: 41419_2022_4660_MOESM1_ESM.docx-0-Target_gene; 41419_2022_4660_MOESM1_ESM.docx-1-Gene_name
Caption: To test whether PAM can induce cell death in human lung cancer cells, H**1**  Supplementary information
Genes (19): ATOX1 CAT EPHX2 GSR GSS HMOX1 MT3 NCOA7 NOX4 NOX5 NQO1 PDLIM1 PRDX3 PRDX4 SELENOP SOD2 SOD3 TXN UCP2
